Paper: PMC6007927
Gene lists read by software from the paper's tables and supplementary files (Rummagene). Names were converted to human gene symbols, whatever the organism studied; row order is not kept.

Column: pone.0199392.s002.xlsx-Table1-Gene_sets_sharing_significant_overlap_with_DE_genes_linked_to_parasitemia
Caption: the three groups. This analysis identified a group of 265 genes linked to parasitemia (**S2 File**)  DE genes and gene sets linked to parasitemia.BTMs and gene sets sharing significant overlap with 265 DE genes linked to parasite prepatent period, as determined by hypergeometric testing. FDR: false discovery rate; F: moderated F-statistics.(XLSX)  Click here for additional data file
Genes (237): ABCB10 ACTR6 ADCK1 AMN1 ANK1 ANKRD12 ANKRD49 ARGLU1 ARID4A ARID4B ASNSD1 ATP11B ATP11C ATP6V1G1 BBIP1 BCL2A1 BIRC2 BKGD BLOC1S2 BLZF1 BTAF1 BTF3L4 C18orf32 C4orf33 CALR CAPZA1 CAPZA2 CASP3 CBX3 CCNT2 CDKN2AIP CEP290 CEP44 CEP57 CEP83 CGRRF1 CHD1 CHMP5 CHUK CLK1 COMMD8 COPS2 CRBN CSNK1G3 DCPH1 DDX3Y DEK DNAJB14 DPCD DPH3 EDEM3 ELMOD2 EMC2 EPB42 ESCO1 ETNK1 EVI2A FAM151B FAM76B FAS FBXO3 FECH FERRY3 GIMAP2 GIN1 GMPR GOLGA4 GON7 GPBP1 GRAMD1C HAUS6 HYOU1 IFT80 ITGAV KANK2 KBTBD8 KIAA1586 KIF13B KRCC1 KRR1 KRT1 KTN1 LAMTOR3 LARP7 LEMD3 LIG4 LY96 MAP4K3 MBNL1 MED21 MIER1 MIS18BP1 MPP3 MTERF1 MYNN NAA38 NAT1 NFIX NFYB NMD3 NOMO1 OBI1 ODR4 OSBP2 OTUD6B PCMTD1 PCNX4 PDCD10 PDIA4 PHF20L1 PHIP PHTF2 PIBF1 PIGA PIK3R3 PLEKHF2 PLS3 PMS1 PNISR PNPLA8 PNRC2 POLK POT1 PPIAL4D PPIG PPIL4 PPIP5K2 PPP1CB PPP1R12A PPP4R2 PPWD1 PRPF39 PSMC6 RANBP6 RB1CC1 RBM44 RBM7 RELCH RGS18 RIF1 RLIG1 RMDN2 RNF139 ROCK1 RPAP3 SAMTOR SEC62 SELENOT SENP6 SENP7 SERINC1 SLC1A5 SLC4A1 SLC6A9 SLC7A5 SLF1 SLK SMC6 SNX13 SNX14 SNX2 SP3 SRP9 STAG2 STT3A SUCO TAF7 TAX1BP1 TBC1D15 TBC1D23 TBK1 TFB2M TGDS THAP12 TIGD1 TMEM123 TMEM167A TMEM168 TMF1 TMX3 TNS1 TOGARAM1 TRAPPC6B TRIM23 TRIM58 TRMT11 TSLIG2 TSNAX TTC14 TUBG1 TVP23B TWF1 TXNDC9 UBA3 UBA6 UBE3A UPK1B USP1 USP16 USP53 VPS54 WASHC4 WDR5B YBX3 YPEL5 ZBED5 ZBTB11 ZBTB35 ZCCHC10 ZDHHC17 ZFAND1 ZFAND6 ZFYVE16 ZHX1 ZMAT1 ZMYM2 ZNF100 ZNF107 ZNF148 ZNF180 ZNF181 ZNF230 ZNF267 ZNF277 ZNF28 ZNF292 ZNF430 ZNF493 ZNF518A ZNF596 ZNF615 ZNF627 ZNF644 ZNF845 ZNF85 ZRANB2 ZUP1

Column: pone.0199392.s001.xlsx-Table1-Unnamed_1
Caption: change for each tested contrast is provided in the supplementary section of this manuscript (**S1 File**)  DE genes determined by limma pairwise visit comparison.logFC: estimate of the log2-fold-change in gene expression corresponding to the tested contrast; AveExpr: average log2 gene expression level over all visits; t: moderated t-statistic; P-value: raw p-value; adj. p-value: adjusted p-value or q value; Trend: direction of gene expression change.(XLSX)  Click here for additional data file
Genes (2241): A1BG AANAT ABCA5 ABCA7 ABCB10 ABCD2 ABCD3 ABCE1 ABHD13 ABHD18 ABLIM3 ACADM ACADSB ACE ACER2 ACHE ACOT11 ACRBP ACSL4 ACTN1 ACTR6 ACVR1C ADAM10 ADAMTS1 ADAMTS5 ADAMTSL4 ADAMTSL5 ADAP2 ADAT2 ADCY2 ADD3 ADGRB1 ADGRF3 ADGRG1 ADGRG3 ADIPOR1 ADIRF ADORA2B ADRA2A AGAP1 AGER AGL AHI1 AHNAK2 AHSP AK1 AK9 AKAP11 AKAP19 AKAP5 ALAS2 ALB ALCAM ALDH1A1 ALG10B ALG13 ALKBH8 ALOX12 ALPK3 ALPL AMPH ANAPC10 ANGEL2 ANGPT1 ANGPTL6 ANK1 ANKIB1 ANKRA2 ANKRD12 ANKRD13C ANKRD22 ANKRD24 ANKRD26 ANKRD28 ANKRD35 ANKRD36 ANKRD46 ANKRD49 ANKRD50 ANKRD9 ANKS4B ANO9 ANOS1 ANP32E ANXA1 AP1AR AP1M2 AP1S2 APBB1IP APC APCDD1 APOBR AQP10 ARAP2 ARFGEF2 ARG1 ARGLU1 ARHGAP11A ARHGAP11B ARHGAP12 ARHGAP22 ARHGAP39 ARHGAP42 ARHGAP5 ARHGEF28 ARHGEF37 ARID4A ARID4B ARK2C ARK2N ARL13B ARL14EP ARL5A ARL5B ARL6 ARMCX4 ARMH1 ARRDC4 ASAH2B ASMT ASNSD1 ASPM ASPNAT ASPRV1 ASXL2 ATAD1 ATAD2 ATAD2B ATAD5 ATE1 ATF1 ATF2 ATG5 ATL2 ATM ATOH8 ATOSA ATP11B ATP11C ATP13A3 ATP5F1C ATP5F1E ATP5ME ATP5MG ATP5MJ ATP6V0A1 ATP6V0D1 ATP6V1G1 ATRX ATXN7 AUTS2 AZI2 B2M B3GALT2 B3GAT1 B3GLCT B3GNT2 B3GNT5 B4GALT6 B9D1 BAALC BACH1 BAG1 BAIAP2 BAIAP2L2 BARD1 BAZ1A BBOF1 BBS10 BBS7 BCAM BCAT1 BCL2A1 BCL2L1 BCLAF1 BDH2 BDP1 BEND2 BEND4 BFSP2 BICDL2 BIRC2 BKGD BLOC1S6 BLTP1 BLVRB BLZF1 BMPR1A BNC2 BNIP2 BPGM BRCA2 BRMS1L BROX BRWD1 BSCL2 BTAF1 BTBD1 BTBD3 BTBD8 BTF3 BTG3 C10orf88 C10orf95 C12orf57 C16orf96 C18orf32 C18orf54 C19orf18 C19orf33 C1D C1GALT1 C1QL3 C1QTNF12 C1S C1orf21 C22orf15 C2CD5 C2orf69 C2orf76 C2orf81 C4orf33 C5orf15 C5orf24 C5orf34 C5orf58 C9orf72 C9orf78 CA1 CA11 CAAP1 CABP5 CABP7 CACNA1A CACNA2D2 CADM1 CALCRL CAMSAP2 CAMSAP3 CAPN7 CAPS2 CAPZA1 CAPZA2 CARNMT1 CASD1 CASP3 CASP8AP2 CASQ1 CATSPERB CAVIN2 CAVIN3 CBFA2T3 CBLN3 CCAR1 CCDC106 CCDC112 CCDC117 CCDC126 CCDC138 CCDC14 CCDC15 CCDC154 CCDC17 CCDC171 CCDC18 CCDC39 CCDC7 CCDC73 CCDC88A CCL20 CCL4 CCM2L CCNB3 CCNC CCNE2 CCNT2 CCP110 CCR8 CCSAP CD14 CD163 CD164 CD19 CD200R1 CD207 CD209 CD226 CD248 CD2AP CD3G CD52 CD68 CD69 CD74 CDA CDC14A CDC34 CDC37L1 CDC42BPA CDC42EP1 CDC50A CDC7 CDCA2 CDH1 CDH12 CDHR5 CDK1 CDK17 CDK8 CDKL1 CDKL5 CDKN1A CEBPZ CEL CENPC CENPE CENPK CENPQ CEP120 CEP126 CEP135 CEP152 CEP170 CEP170B CEP290 CEP295 CEP55 CEP57 CEP57L1 CEP70 CEP78 CEP83 CEP85L CEP97 CETN3 CFAP126 CFAP276 CFAP45 CFAP46 CFAP73 CFAP97 CFD CFP CGAS CGGBP1 CGRRF1 CHAC2 CHADL CHD1 CHD9 CHIC1 CHM CHML CHMP2A CHMP5 CHORDC1 CHPT1 CHRNA2 CHST13 CHUK CILK1 CIROZ CISD2 CITED4 CKS2 CLDN10 CLDN12 CLDN5 CLDN9 CLEC10A CLEC11A CLEC18B CLEC2L CLEC4C CLEC4D CLEC4E CLEC4G CLEC6A CLHC1 CLIC2 CLK1 CLOCK CLU CMBL CMKLR1 CMTM2 CMTM5 CMTR2 CNFN CNIH2 COG6 COL23A1 COL24A1 COL27A1 COL4A3 COL6A1 COMMD10 COMMD6 COMMD8 COPS2 CORO1B COX7A2 COX7B COX7C COXFA4 COXFA4L2 CPA4 CPEB2 CPEB3 CPEB4 CPNE7 CPNE8 CPT1A CR1L CRACDL CRACR2B CRBN CREB3L3 CREBRF CREBZF CRHBP CRIM1 CRIP2 CRIP3 CRISP3 CRYZ CSDC2 CSF1R CSGALNACT2 CSNK1G3 CSPP1 CST3 CSTA CTDSPL2 CTNNAL1 CTSD CTTN CUL5 CUX2 CXCL10 CXCL8 CXCR1 CXCR5 CXXC4 CXorf65 CYP1B1 CYP21A2 CYP27A1 CYP2D6 CYP2J2 CYP2R1 CYP2S1 CYSLTR2 CYYR1 DAAM1 DBH DBN1 DCAF12 DCAF17 DCAF4L1 DCAF5 DCK DCLRE1A DCP2 DCPH1 DCTN6 DCUN1D1 DCUN1D4 DCUN1D5 DDIAS DDIT4 DDX39B DDX3X DDX3Y DDX43 DDX60L DEK DENND1A DENND1B DENND4A DENND4C DENND6A DEPDC1B DGKK DHRS9 DHX34 DICER1 DIP2A DIPK2A DIS3 DIXDC1 DLG1 DLG5 DLGAP5 DLK2 DLX4 DMTF1 DMTN DMXL1 DNA2 DNAAF19 DNAAF3 DNAJA1 DNAJB14 DNAJB4 DNAJB9 DNAJC10 DNAJC24 DNAJC5B DNM3 DOCK11 DOCK4 DOK3 DOK6 DPCD DPEP2 DPM1 DPM2 DPP8 DPY19L4 DPYSL5 DR1 DRAXIN DRC7 DSCC1 DTHD1 DUSP19 DYNC2H1 DYNLT3 DYNLT5 DYRK3 DYSF E2F3 EAF2 EBI3 EBLN2 ECM1 ECSIT EDEM3 EEA1 EEF1A2 EEF1B2 EEF1E1 EFCAB7 EFHC2 EFR3A EGFL7 EGR1 EGR3 EIF1AY EIF3E EIF4E EIF4EBP3 ELAPOR1 ELL2 ELMOD2 ELOB ELOVL4 ELOVL6 ELOVL7 EMC3 EME1 EMID1 EML5 EML6 EMP1 ENHO ENKUR ENOPH1 ENPP4 ENPP5 ENTPD2 ENTPD7 EOGT EPAS1 EPB42 EPC2 EPHA2 EPHB2 EPHB3 EPHB4 ERBIN ERCC8 EREG ERFE ERG ERGIC2 ERH ERN1 ERO1B ERRFI1 ESAM ESCO1 ESCO2 ESF1 ESPN ETAA1 ETNK1 ETV3 EVA1B EVI2A EXOC3L1 EXOC5 EXOC6 EXOC6B EXOC8 EXTL2 F12 F2R F2RL3 FAM133B FAM135A FAM167B FAM169A FAM174B FAM184A FAM186A FAM199X FAM20C FAM222A FAM229A FAM3C FAM3D FAM76B FAM8A1 FAM91A1 FANCB FANCL FANCM FAR1 FAS FASLG FASTKD1 FAT4 FAU FAXDC2 FBXL17 FBXL2 FBXL3 FBXL8 FBXO11 FBXO3 FBXO30 FBXO33 FBXO4 FBXO48 FBXO5 FBXO7 FCER2 FCGRT FCHO2 FCN1 FCRL6 FECH FEM1B FFAR2 FFAR4 FGD4 FGF17 FGFBP2 FGFR1OP2 FHIP2A FHL2 FIGNL1 FIS1 FITM1 FKBP1B FKBP8 FKTN FLACC1 FLOT2 FMNL1 FMNL2 FMR1 FNDC3A FNDC5 FNIP2 FOLR2 FOSB FOSL1 FOXN2 FRMD3 FRMD6 FSD1L FUNDC2 FUZ FYTTD1 FZD6 G2E3 GABPA GABRR2 GALK1 GALNT14 GALNT3 GALNT7 GAN GARIN1A GAS2 GAS2L1 GATA1 GCH1 GCM1 GCNT4 GCSAML GDF10 GEMIN2 GFI1 GFOD1 GFRA2 GFUS GGT6 GIPC3 GJD3 GK5 GLCCI1 GLRX GLRX5 GLS GLT1D1 GMCL1 GMFB GMNN GMPR GNAI1 GNAZ GNB3 GNG11 GNG2 GNL3 GNPDA2 GNPTAB GOLGA4 GOLGA6L10 GOLGA6L4 GOLGA6L9 GOLGA8A GOLGA8B GOLGA8O GOLGA8S GOLGA8T GOLIM4 GOLM2 GOLT1B GON7 GORAB GP2 GP6 GP9 GPAM GPATCH11 GPATCH2 GPBP1 GPC4 GPM6B GPR135 GPR141 GPR146 GPR15 GPR152 GPR174 GPR180 GPR25 GPR34 GPR65 GPR75 GPRIN3 GPX1 GRAMD1C GRAMD2B GREP1 GRIK4 GSAP GSDMC GSKIP GSTCD GSTO2 GUCY1A1 GUK1 GXYLT1 GYPC GZMA GZMB GZMK H1-0 H1-10 H2AC19 H2AC25 H2AC8 H2BC12 H2BC15 H2BC5 H3C10 HACD2 HACE1 HAGH HAGHL HAT1 HAUS1 HAUS3 HAUS6 HAVCR1 HBA1 HBA2 HBB HBM HBQ1 HCAR2 HCAR3 HCFC2 HCK HDAC5 HEATR5A HEG1 HEMGN HEPACAM2 HHIPL2 HIGD1A HINT1 HIPK2 HIPK3 HLTF HMBS HMGB1 HMMR HOMER1 HOOK1 HOPX HPGD HPN HPX HS3ST3B1 HSF2 HSF4 HSP90AA1 HSPA13 HSPA6 HYCC1 HYCC2 IBTK ICAM3 ICE2 IDI1 IER5L IFI27 IFI27L2 IFI44 IFIT1B IFIT5 IFITM2 IFITM3 IFNG IFNGR1 IFNL1 IFT57 IFT74 IFT80 IGF2BP2 IGIP IGLL1 IGSF11 IKZF2 IKZF5 IL12A IL18R1 IL23R IL36A IL6ST IMPA1 IMPA2 INKA1 INPP5J INSIG2 INSL3 INTS2 IPMK IQGAP2 ISCA1 ISM1 ISYNA1 ITGA2 ITGA2B ITGA4 ITGA5 ITGA9 ITGAV ITGB1 ITGB1BP2 ITGB3BP ITGB8 ITIH1 ITIH2 ITLN1 ITLN2 ITPK1 ITPRID2 IZUMO4 JAK2 JAZF1 JCHAIN JMJD1C JMY JPH3 JRKL KAT2B KATNAL1 KBTBD3 KBTBD6 KBTBD7 KBTBD8 KCNAB1 KCNC3 KCND1 KCNG1 KCNH3 KCNIP2 KCNIP4 KCNJ2 KCNK10 KCNK5 KCNK7 KCNQ5 KCTD19 KCTD3 KCTD9 KEL KIAA1586 KIAA1614 KIDINS220 KIF11 KIF14 KIF18A KIF20B KIF21A KIF27 KIF2A KIF5B KIFC2 KISS1R KLC3 KLF1 KLF12 KLF9 KLHDC1 KLHDC8A KLHDC9 KLHL11 KLHL15 KLHL2 KLHL28 KLHL31 KLHL8 KLRB1 KLRC1 KLRC4 KLRD1 KLRF1 KLRG1 KMT2C KNL1 KPNA5 KPTN KRCC1 KRIT1 KRR1 KRT1 KRT23 KRT5 KRT81 KRTAP5-1 KRTCAP3 KTN1 LACC1 LAMB2 LAMP5 LAMTOR3 LARP1B LARP4 LARP7 LATS1 LAX1 LBR LBX2 LCN12 LCORL LDB2 LEFTY1 LEMD3 LETM2 LGALS3 LGALS3BP LGI4 LGR4 LIAT1 LIG4 LIN52 LIN9 LINGO2 LMAN1 LMBRD2 LMF1 LMNA LNPEP LNPK LNX1 LNX2 LOXL4 LPAR2 LPAR6 LPIN3 LRATD2 LRFN1 LRFN2 LRGUK LRIT3 LRP1 LRP6 LRRC39 LRRC40 LRRC43 LRRC46 LRRC56 LRRC70 LRRCC1 LRRD1 LRRK2 LSM1 LSM3 LSM7 LSMEM2 LSP1 LTB LTBP3 LTC4S LTN1 LY6G6C LY96 LYL1 LYNX1 LYPD3 LYPD6B LYPLA1 LYSMD3 LZTS3 MAB21L3 MACF1 MACIR MAD2L1 MAL MAN1A2 MANEA MAP1LC3A MAP1S MAP3K1 MAP3K2 MAP3K7CL MAP4K3 MAP4K5 MAP9 MAPK6 MAPK8 MARCHF1 MARCHF10 MARCHF2 MARCO MASP2 MBLAC2 MBNL1 MBNL2 MBNL3 MBOAT7 MBTD1 MCEMP1 MCF2 MCM8 MDFIC MED12L MED13 MED13L MED21 MED25 MERTK MESP1 MEX3C MFAP3L MFGE8 MFN1 MFSD2B MGAT4A MIB1 MICU3 MIER1 MIER3 MIMS2 MINAR1 MINDY1 MINDY2 MIOX MIPOL1 MIS12 MIS18BP1 MLF1 MMD MMP17 MMP25 MMRN1 MMRN2 MOB1B MOK MON2 MOSPD1 MPHOSPH9 MPIG6B MPZL3 MRE11 MROH1 MROH6 MRPL1 MRPL13 MRPL3 MRPL32 MRPL40 MRPL41 MRPL42 MRPL47 MRPL50 MRPS18C MRPS33 MS4A10 MS4A3 MSANTD4 MSH2 MT-ND5 MTARC1 MTF2 MTHFD2 MTX1 MXI1 MXRA8 MYADM MYBPC3 MYBPH MYCN MYL4 MYL6 MYL9 MYNN MYO18A MYO1F MYO6 MYO7B MYO9A MYSM1 MZT1 MZT2B N4BP2 NAA15 NAA16 NAA30 NAA38 NAB1 NAP1L2 NAT1 NAT8 NBEA NBEAL1 NCAM1 NCAPG NCF1 NCF4 NCKAP1 NCOA2 NCR1 NCR3LG1 NDFIP2 NDN NDUFA5 NDUFAF5 NDUFB1 NDUFB3 NDUFS4 NDUFS5 NECAB1 NEDD1 NEDD4 NEFH NEFM NEK1 NEK7 NEMF NETO1 NEU3 NEXN NFAM1 NFE2 NFIX NFYB NHLRC1 NHLRC3 NID2 NIFK NIPA1 NKTR NLGN2 NLRX1 NMD3 NME8 NNAT NOC3L NOP9 NOSIP NOXA1 NPFFR2 NPM2 NPRL3 NPTX1 NR1D2 NR2C2 NR4A1 NR4A3 NRAS NRCAM NRG1 NRGN NRIP1 NRP1 NSMCE2 NT5M NUAK1 NUDCD1 NUDT11 NUDT21 NUF2 NUFIP2 NUS1 NUTM2A NXPH4 NXT2 NYAP1 OAZ1 OBI1 OBSCN OCM ODAD3 ODAD4 ODR4 OSBP2 OSBPL8 OSCAR OTUD4 OTUD6B OTX1 OXR1 OXSM P2RY1 P2RY14 P2RY6 PABPN1L PACS1 PALD1 PALLD PALS1 PANK3 PANX2 PAQR3 PAQR6 PARD3 PARP15 PARPBP PAXBP1 PBK PBX1 PBXIP1 PCDH1 PCGF5 PCLAF PCMTD1 PCMTD2 PCNX4 PCP4L1 PCSK1N PDCD10 PDE3A PDE3B PDE5A PDGFC PDGFD PDIK1L PDK1 PDLIM7 PDP1 PDZK1IP1 PEAK3 PECAM1 PELI3 PER3 PET100 PEX11G PEX2 PF4 PFDN4 PFDN5 PFKFB2 PGAP1 PGBD2 PGBD4 PGBD5 PGGHG PHEX PHF20L1 PHF5A PHF6 PHIP PHLDA2 PHLDB1 PHLDB2 PHOSPHO1 PHTF2 PIANP PIBF1 PIGA PIGK PIK3C2A PIK3CA PIKFYVE PILRA PIMREG PITPNM3 PJA2 PKD2 PKIG PKN2 PLAG1 PLCB1 PLCL1 PLCXD2 PLEK2 PLEKHA8 PLEKHF2 PLEKHG6 PLEKHN1 PLIN3 PLK4 PLOD2 PLPP3 PLPPR2 PLS1 PLS3 PLVAP PLXNA4 PM20D2 PMAIP1 PMS1 PNISR PNPLA7 PNPLA8 PNRC2 PODN POFUT4 POLE4 POLI POLK POLQ POLR2J2 POLR2K POLR2M POLR3G POMK POT1 POU4F1 PPAT PPBP PPIAL4A PPIG PPIL3 PPIL4 PPIP5K2 PPM1A PPM1B PPM1L PPP1CB PPP1R12A PPP1R14A PPP1R3G PPP1R9A PPP2R5E PPP4R2 PPP4R3B PPTC7 PPWD1 PRAM1 PRDM10 PRDM16 PRDM5 PRDX5 PRDX6 PRELP PREPL PRICKLE2 PRIMPOL PRKAA1 PRKAB2 PRKAR1A PRKAR2A PRKAR2B PRKCI PRKG2 PRMT2IP PROM1 PROS1 PROX2 PRP4K PRPF38B PRPF39 PRPF40A PRRC2B PRSS16 PRSS23 PRSS33 PRTFDC1 PSD PSD2 PSD3 PSMA2 PSMA3 PSMA4 PSMA6 PSMC6 PSMD10 PTAR1 PTCH1 PTCHD4 PTCRA PTGDR PTGFRN PTGS2 PTH2R PTMS PTPN11 PTPN22 PTPN4 PTPRB PTPRH PTPRM PTPRN PTPRS PUS7L PXYLP1 PYROXD1 QKI RAB11FIP2 RAB12 RAB13 RAB19 RAB23 RAB27B RAB33B RAB39A RAB3D RAB3GAP2 RAB3IL1 RAB8B RABEP1 RAD51AP1 RAD54B RAD54L2 RADX RALGAPA1 RALGPS2 RANBP6 RAP1B RAP2A RAP2C RAPSN RASA1 RASA2 RASA4B RASD1 RB1 RB1CC1 RBIS RBL1 RBM25 RBM38 RBM44 RBX1 RC3H2 RCAN2 RCN2 RCN3 RCOR3 RDX RECQL RELCH RENBP RFESD RFX2 RFX7 RGPD3 RGS1 RGS10 RGS18 RGS5 RGS6 RHAG RHBDL1 RHCE RHOBTB3 RHOG RHPN1 RIC1 RICTOR RIDA RIF1 RILP RIMBP3 RIMBP3C RIMKLA RIN1 RIOK2 RLIG1 RMI1 RNASET2 RNF11 RNF138 RNF19A RNF2 RNF208 RNF6 RNFT1 RNPC3 ROCK1 ROCK2 ROPN1L RORA RP2 RPE RPGRIP1L RPL11 RPL12 RPL13 RPL13A RPL21 RPL22L1 RPL23 RPL24 RPL26 RPL26L1 RPL27 RPL27A RPL30 RPL31 RPL32 RPL34 RPL35 RPL35A RPL37 RPL39 RPL41 RPL6 RPL7 RPL9 RPS11 RPS12 RPS14 RPS15A RPS17 RPS18 RPS21 RPS23 RPS24 RPS25 RPS27 RPS27A RPS27L RPS29 RPS5 RPS6 RPS7 RPS8 RPS9 RRAS RRAS2 RRM2B RRP12 RSL24D1 RSPH10B2 RTKN2 RTN2 RUMY2 RUNDC3A RWDD1 RYK S100A11 S100A12 S100A5 S100A8 S100A9 S1PR3 SACK1A SACK1F SACM1L SACS SAMD14 SAMD8 SAMD9 SAMSN1 SAMTOR SAP25 SASH1 SASS6 SAXO2 SAXO6 SBSPON SCARA5 SCML1 SCML2 SCN1B SCN3A SCN4A SCN5A SCN8A SCO2 SCOC SCT SCUBE3 SCYL2 SEC23A SEC24A SECISBP2L SECTM1 SELENBP1 SELENOI SELENOK SELENOM SELL SELP SEMA3C SENP6 SENP7 SEPSECS SEPTIN4 SERPINA1 SERPINI1 SESN1 SESN3 SETBP1 SEZ6L SF3B1 SF3B6 SFMBT2 SFN SFRP5 SFTPB SGCD SGK2 SGO2 SGPP1 SH2B2 SH2D1A SH2D1B SHARPIN SHD SHISA4 SHKBP1 SHLD2 SHPRH SIGLEC5 SIGLEC6 SIGLEC7 SIKE1 SINHCAF SIRT1 SKIL SLC12A2 SLC14A1 SLC15A1 SLC15A3 SLC16A11 SLC16A2 SLC16A3 SLC16A7 SLC19A2 SLC1A7 SLC22A1 SLC22A17 SLC22A4 SLC25A24 SLC25A36 SLC25A39 SLC25A40 SLC25A46 SLC26A2 SLC27A5 SLC29A2 SLC2A13 SLC2A4 SLC30A4 SLC30A7 SLC30A9 SLC33A2 SLC35A3 SLC35F5 SLC35G2 SLC35G5 SLC36A4 SLC38A1 SLC38A2 SLC38A5 SLC39A10 SLC43A2 SLC45A1 SLC46A2 SLC4A1 SLC4A10 SLC4A3 SLC4A4 SLC4A7 SLC5A3 SLC6A12 SLC6A13 SLC6A8 SLC6A9 SLC9A3 SLC9B1 SLCO4C1 SLF1 SLFN12 SLFN12L SLFN5 SLIRP SLIT1 SLITRK4 SLK SLMAP SLPI SLX4IP SMAD5 SMARCAD1 SMC2 SMC4 SMC5 SMC6 SMCHD1 SMIM1 SMIM15 SMIM24 SMIM5 SMIM8 SMOX SMPDL3B SMURF2 SNAPC1 SNCA SNRPD2 SNRPG SNTB2 SNTN SNX13 SNX14 SNX16 SNX25 SNX4 SOCS4 SOCS5 SORBS3 SORCS2 SOX6 SP3 SP4 SPARC SPDL1 SPI1 SPIN4 SPINT1 SPIRE1 SPMIP6 SPMIP8 SPOCK1 SPOPL SPRY2 SPTA1 SPTSSB SPX SRCAP SREK1 SREK1IP1 SRFBP1 SRP9 SRRD SRSF11 SS18L1 SSC4D SSPN SSTR3 SSX2IP ST6GALNAC3 ST6GALNAC4 ST8SIA6 STAG2 STAP2 STARD10 STARD4 STK26 STMN3 STPG3 STPG4 STRADB STRN3 STT3B STX1B STX7 STXBP4 STYK1 SUB1 SUCNR1 SUCO SUGCT SULT1B1 SUZ12 SVIP SYCP2 SYN1 SYNJ1 SYNPO SYP TAB3 TACC3 TAF13 TAF2 TAF4B TAF7 TAGLN2 TANK TAS2R4 TASOR TASOR2 TAX1BP1 TBC1D23 TBC1D8B TBCEL TBK1 TBX6 TC2N TCAF1 TCF4 TCL1B TCN2 TDG TDRD6 TEAD2 TENM1 TENT4B TENT5C TERT TESC TET1 TET2 TEX22 TEX30 TFB2M TFEC TFRC TG TGDS TGFBR1 TGFBR3 TGM3 THAP12 THAP2 THAP5 THAP9 THEM5 THSD7A THUMPD1 TIA1 TIGD1 TIGD3 TIMM8B TIMP1 TKT TLCD1 TLE2 TLE3 TLN1 TLR3 TMA7 TMC2 TMC5 TMCC2 TMCO1 TMED5 TMED8 TMEM106B TMEM121 TMEM123 TMEM126B TMEM132E TMEM158 TMEM161B TMEM165 TMEM168 TMEM17 TMEM170B TMEM181 TMEM182 TMEM221 TMEM238 TMEM245 TMEM252 TMEM253 TMEM256 TMEM263 TMEM267 TMEM40 TMEM64 TMEM65 TMEM68 TMEM87B TMEM88 TMF1 TMOD1 TMPRSS5 TMPRSS9 TMTC3 TMTC4 TMX1 TMX3 TNFAIP6 TNFRSF17 TNFRSF19 TNFRSF21 TNFRSF4 TNFSF11 TNFSF4 TNK1 TNNC1 TNNC2 TNPO1 TNS1 TOGARAM1 TOMM5 TOMM7 TOP2A TP53I11 TP53INP1 TP63 TPGS1 TPH1 TPM2 TPPP TPPP3 TRAPPC13 TRAPPC5 TRAPPC6B TRAPPC8 TRAT1 TREML1 TRIM10 TRIM2 TRIM23 TRIM40 TRIM58 TRIM59 TRIM61 TRIM7 TRMT10A TRMT11 TRMT13 TRNT1 TRPC1 TRPC3 TRPM5 TRPM7 TRPV3 TRUB1 TSHR TSKS TSLIG2 TSNAX TSPAN33 TSPAN5 TSPAN7 TSPAN9 TSPO2 TST TTBK2 TTC14 TTC21B TTC33 TTC39B TTK TTLL7 TUBA1A TUBA8 TUBE1 TVP23B TWF1 TWSG1 TXK TXN TXNDC16 TXNDC9 TYW3 U2SURP UAP1 UBA3 UBA6 UBB UBE2T UBE3A UBL3 UBL5 UBR1 UBTD1 UBXN4 UBXN6 UBXN7 UBXN8 UCHL5 UEVLD UFL1 UFM1 UFSP1 UGCG UGT2B11 UHMK1 UNC5A UNC5B UPK1B UQCR11 UQCRB UQCRH UQCRHL UQCRQ USO1 USP1 USP12 USP16 USP44 USP45 USP49 USP53 USP9Y UTF1 UTP15 UTRN VAMP4 VAMP7 VASH2 VBP1 VCPIP1 VEPH1 VEZT VIL1 VIM VMO1 VPREB3 VPS13A VPS13C VPS36 VPS50 VPS54 VSIG10L VSIG2 VWCE VWF WAS WASHC4 WASL WDHD1 WDR36 WDR43 WDR86 WDR89 WEE1 WFIKKN1 WHRN WLS WNK2 WNT10A WNT6 WRN WSB1 WWC2 WWTR1 XCL2 XK XPOT XRCC4 XRN1 XRRA1 YAE1 YBX3 YOD1 YPEL4 YTHDC2 ZBED2 ZBED5 ZBED6 ZBED8 ZBTB10 ZBTB11 ZBTB16 ZBTB26 ZBTB32 ZBTB33 ZBTB34 ZBTB35 ZBTB38 ZBTB41 ZBTB44 ZBTB6 ZC2HC1A ZC3H11A ZCCHC10 ZDBF2 ZDHHC17 ZDHHC2 ZDHHC20 ZDHHC21 ZEB1 ZFAND1 ZFHX2 ZFP1 ZFP14 ZFP37 ZFY ZFYVE16 ZGRF1 ZHX1 ZMAT1 ZMYM1 ZMYM2 ZMYM5 ZMYND11 ZNF100 ZNF107 ZNF117 ZNF12 ZNF121 ZNF138 ZNF146 ZNF181 ZNF184 ZNF208 ZNF215 ZNF217 ZNF22 ZNF225 ZNF23 ZNF233 ZNF236 ZNF25 ZNF257 ZNF26 ZNF267 ZNF28 ZNF280C ZNF281 ZNF283 ZNF284 ZNF292 ZNF300 ZNF302 ZNF354A ZNF354B ZNF354C ZNF365 ZNF366 ZNF367 ZNF385A ZNF385C ZNF404 ZNF420 ZNF430 ZNF432 ZNF439 ZNF441 ZNF443 ZNF449 ZNF451 ZNF467 ZNF484 ZNF486 ZNF501 ZNF507 ZNF518A ZNF521 ZNF541 ZNF550 ZNF567 ZNF569 ZNF572 ZNF573 ZNF579 ZNF580 ZNF585A ZNF594 ZNF596 ZNF600 ZNF611 ZNF615 ZNF621 ZNF624 ZNF639 ZNF644 ZNF654 ZNF670 ZNF675 ZNF680 ZNF684 ZNF699 ZNF704 ZNF708 ZNF711 ZNF736 ZNF770 ZNF780B ZNF791 ZNF80 ZNF800 ZNF813 ZNF823 ZNF827 ZNF83 ZNF837 ZNF845 ZNF85 ZNF852 ZNF883 ZNF891 ZNF92 ZRANB2 ZRANB3 ZSCAN12 ZSCAN23 ZSCAN31 ZUP1 ZWILCH ZYX ZZZ3
